Gene lists read by software from the paper's tables and supplementary files (Rummagene). Names were converted to human gene symbols, whatever the organism studied; row order is not kept.

Genes (8): IL6 IL2 IL15 IL4 IL5 IL13 IL7 IL17A
Column: DataSheet1.pdf-7-Unnamed_0

Genes (6): IL2 IL6 IL9 IL4 IL5 IL7
Column: DataSheet1.pdf-13-IL-2

Paper: PMC11532052
